Gene lists read by software from the paper's tables and supplementary files (Rummagene). Names were converted to human gene symbols, whatever the organism studied; row order is not kept.

Genes (10): TUBB2A, TNFRSF13C, CHDH, ATOX1, LIMD1, HIC1, TNPO2, SHCBP1L, TGIF1, RASSF1
Column: fimmu-10-02081.nxml--gene_symbol
Caption: IL-1B, APP, TNF, and TLR7 and the inhibition of dual specificity phosphatase 1 (DUSP1) (**Table 3**)  Selection of upstream regulators in PBMC at chronic stages of F. hepatica infectionUpstream regulatorPTGER2CD40LGIrgm1DYRK1ANLRP3NOS2TP53mir−155STAT3TLR2IRF1TICAM1TREM1TNFIL1BDUSP1APPCSF1IL6HDAC1FOXP3CD2TGFB1IL10TLR7MYD88IRF7IL33TLR4TLR3TLR1TLR6

Genes (30): TNF, TLR4, TLR2, TREM1, IL6, FOXP3, CD40LG, IL10, MYD88, APP, DYRK1A, IRF1, IL1B, NOS2, NLRP3, TGFB1, DUSP1, TLR1, HDAC1, TICAM1, PTGER2, TLR6, IRF7, TP53, TLR7, TLR3, CD2, IL33, CSF1, STAT3
Column: fimmu-10-02081.nxml--Unnamed_0

Genes (1751): POMGNT1, MDK, PPIH, DPF3, MPHOSPH9, TMEM258, MTCH1, TUBB3, H3-3B, BUB1B, PPP2R2C, SLC25A10, HELZ, ITGB7, GET3, CLGN, SRRT, MRPL36, ZNF473, SUPT16H, EIF2AK1, ARHGEF18, FANCD2, TMED8, OGN, MTRR, SNX16, PARM1, GYG2, BLZF1, CALML4, COQ8A, TLR2, MACROH2A2, F3, PI16, BYSL, PLCB2, ARHGAP24, RAB39A, CBR4, RRP15, LRRN4CL, PEG10, CDK8, RCN3, ADORA2B, GGT5, SH2B2, BPTF, RAD21, WDR91, MACROH2A1, ADAT1, HOPX, NUAK2, RND1, EIF4B, ANKRD28, VEGFB, ABRAXAS1, RALGAPB, PILRA, GAMT, EPM2AIP1, JAM3, CXCL2, ENDOV, TMEM219, NARS1, RAB20, LZTR1, FCAR, PPP6R3, AVL9, CD8B, INTS3, CDC42EP2, NCOA7, ARHGAP32, RITA1, TBXAS1, ECSIT, CEP250, SYTL3, UBE2V2, GMPR2, RBAK, YIF1B, ABCB10, TNFSF15, CDC42EP4, TCN1, ACTR5, IRF4, PECAM1, BAZ1B, UTP25, PLK4, SERTAD3, HDAC9, CWF19L2, FOSL2, SH3RF3, ZNF219, ARSB, CYTH2, TNFRSF1B, ASB7, IP6K1, CMSS1, LYZ, NETO2, LYST, TSTD2, PLD4, WDFY4, MKNK2, LSM2, AGO2, PRXL2B, RBM38, FGL2, MTMR1, HERC5, ARPC4, ZNF292, RGS12, TRMT61A, PET100, HMCES, GXYLT2, SLFN11, ATAD3A, YBX3, HM13, PNPT1, CADM1, COQ4, TUT4, CSF2RB, RCC1L, BANK1, AP1AR, RUSC1, EHHADH, NR1H3, DENND5B, ABCB6, ARPC1B, PLEK, RRP1, RND2, PDCD10, USP25, AMN, RUMY1, TEX2, RNF122, COA7, TENT4A, PDCD1LG2, GNG12, FHOD1, DARS2, DDX56, SDR42E1, PPAT, AKIRIN2, CENPT, MRPL11, FN1, GCKR, NFAT5, SLF1, LNP1, RAD17, CPLANE2, CITED2, MAPT, MARCHF1, MTSS1, HSPA9, DNPH1, DIP2B, TRAF1, TNIP1, BRD1, INTS4, ZNF37A, KATNB1, GOLGA7, NFIL3, CSNK1G3, AK9, GET1, VEGFA, LARP1, INTS6, ARID4A, PPHLN1, RRAGA, BRWD1, PTGER2, VAV2, RBM34, KCNIP3, TRIM2, CEBPD, EIF4G3, TTC5, CNST, TOMM6, TMEM150B, ARRDC2, AARS2, GRAMD4, PRDM4, CENPE, NUDT9, NLRP3, ME3, HJURP, VIPR2, IL33R, CRYL1, SLC7A5, ANXA4, EIF4ENIF1, DOCK3, ARF6, SRPK2, IGFLR1, RUVBL2, PJA2, AIFM2, FASTK, ERBB4, DUSP12, EFHC2, GRAP, YWHAQ, DDX42, UBAP1, HNRNPA3, TUSC1, CLCN4, UNC13B, FAM111B, RNF208, DDX55, FAM219B, EFCAB9, TMEM9B, ARHGAP21, PANK3, RBM14, ZBTB42, TOB2, DNAJC14, ADCY9, ENPP2, SPRED2, KLHL21, ZHX1, MSRB2, CANT1, ANKLE1, EVI5L, UTP18, TNF, BLVRA, ARL4C, PUM3, TMUB2, ZNF277, CXCL16, WDCP, DENND2D, WDR5B, MCM7, TTLL7, HABP4, LNPEP, TRIP13, ZNF792, SLTM, TGOLN2, DNAJC15, CSTB, DDOST, PIP5K1B, ZNF318, EIF2B1, GADD45B, TXLNA, ZNF624, HINFP, GPATCH1, COX19, SRD5A1, RRP12, MAOA, FCN1, AVIL, GTSE1, PEX26, ACO1, TCF19, CDC20, FOLR2, HNRNPAB, EEF1AKMT3, NOP14, PGBD2, CRCP, OTULINL, CNOT3, EXOC3L2, MUC13, COX7A2L, FOSL1, ZNF75D, DGCR6L, SAXO6, ABHD11, DENR, CD72, EIF4G1, CSTF1, DTD1, DUSP5, RESF1, ST8SIA1, LAMTOR4, PADI4, TRIM11, PDCD4, ZNF461, CEP170B, TNFRSF1A, CENPX, USP34, RAB32, CDC5L, CDC42EP3, CETN2, EVA1B, DTX2, PRKCQ, GPR108, UFC1, LDHA, CYP20A1, SPDL1, BAZ2B, CUEDC1, NINJ1, HLTF, SON, LAMTOR1, MAP3K4, ZDHHC3, DENND4C, MVD, TYW1, EPOP, ARHGAP18, BRCC3, KLC1, PEMT, CABLES2, ELAC2, ELN, UBC, TTL, AGTRAP, PUS3, MPP1, DTWD2, ZNF239, FNBP1L, DDAH2, CXCR1, GLRX5, IDH3B, ACY1, CREB3, AKR7A2, SCPEP1, SPIRE1, ITSN2, TUBA1A, SLC19A1, MEAK7, OSBPL11, SLC25A53, TRIP12, CAVIN1, ZNF333, HERC2, DNAH14, DMC1, AIMP2, PARG, ALDH2, STAB1, MICU1, LRRC1, USHBP1, PLAU, CCL2, KRIT1, SMYD4, INPP5B, APRT, POGLUT2, NEMP1, MARF1, C1QB, KIAA0040, KIT, HMGN5, SIT1, ISCU, ZNF394, CCDC112, GABARAPL2, RINT1, BLNK, ZC3H12D, PAX5, LIG4, B3GALT4, NFKBIZ, ENTR1, CASP8AP2, PTPRR, LYAR, APOLD1, AQP9, NXN, GNL1, AREG, SETBP1, FUBP3, METTL4, PNN, PRDM16, BCL2A1, CCL8, MYBL2, MXRA5, RBM43, SAFB, CDK2AP1, CARD11, GOLT1B, ATP5PF, UBN1, NUP85, CILK1, PQBP1, TMEM86A, ARHGAP12, MCTP1, RANBP9, SH3BGRL, ANKRD22, ASPHD2, PPARGC1B, CNN3, ACER3, ENGASE, SCAF8, COL14A1, FBXW8, TMOD3, PHYH, WDR89, IPCEF1, CCDC170, GON4L, OCIAD2, HEXB, SMG5, ABLIM2, CHD8, IRF2BP2, MARCKS, SLC4A4, PPP3CC, FAM161A, DOK3, TOR2A, MKRN1, KDM5C, MRM3, FAM171A1, HSDL1, PTTG1, GRB7, NMNAT1, ZNF770, CCNB1, TATDN2, HRAS, LYRM4, LMF2, CKAP4, CD19, TMEM184C, TAF10, RASL10B, MED12L, OSTF1, SERPINB1, PTGER4, DNM2, JAM2, SLC15A3, TGFBI, IDH1, USP14, C2CD3, TNFSF9, ADAM19, MPC2, PHF8, COA8, SCG5, PCF11, NSD2, LARS2, SACK1G, PHYHD1, LARP6, NYNRIN, NOC4L, MTMR10, IL17RB, PPM1H, EXOSC4, LARGE1, INPP4A, MFSD11, RAB3GAP1, DNA2, VSIG10, ATP6V1E1, MAP4K3, POLR3C, AFTPH, CASP3, CNOT10, DIMT1, IL1A, KBTBD6, SRGAP2, PTPDC1, PDE4A, SUFU, SELENOP, CHDH, SLC15A4, CCNE2, SLC22A5, PEX5, CITED4, ANKRD27, GLI4, ZNF362, MFGE8, FOS, ZP3, ACP6, TMEM223, SCFD1, XPNPEP2, RAB3A, STOML1, LIMD1, MOCS1, SERBP1, ATOX1, CYTH3, ULK2, SLC3A2, DNAH12, AIFM1, TYROBP, BRI3, PRSS33, USP6NL, ACTG1, GCSH, SHMT2, C1QBP, POLR3E, UVSSA, CCNA2, ZNG1B, PDCD2L, TLR4, AMFR, RBFA, CD63, SRI, MGST1, PRDM8, RO60, XKR6, FDX2, LDLRAD3, KIF20A, HSP90B1, TRIP10, B3GALT5, TRNT1, MTARC1, VNN2, TCHP, RASGRP3, TWIST2, TP53I13, TMCC3, ZRANB3, FAIM2, RBKS, DNASE2, PRKAB1, WSB2, RNASE13, AGAP3, PPP1CA, ERLIN1, FBXO36, GMFG, RTN2, CPSF7, PLA2G7, TIMP2, MRPL54, NUDC, UNG, ETS2, DHODH, GPR84, GINS1, ATG13, TOR1A, TMEM245, VPS26C, EFNA1, ESCO2, ABCF3, MAF, GLIPR2, NDUFB9, EFHD2, NUCKS1, KIFC1, ZW10, RAB11A, RBBP7, DOCK5, DNAAF5, ELAPOR1, CEBPZ, LTB, CEP85, ETFB, CXCL8, MTARC2, LTA4H, HDAC2, CDC42BPA, CAPN7, RAB2A, USP7, SDS, PRG3, STK38L, SNX24, EIF3A, SMS, IL1B, WAPL, SPAG5, RIOK1, RNF217, RNASEH2A, ARMH3, AHCY, SIGLEC10, AGO3, METTL13, RAB11FIP1, RRP7A, PTX3, TMSB10, TEN1, NRROS, SLBP, TOP1, POLR2M, TMEM213, MRPL34, VNN1, SRPK1, HAUS3, VDAC3, XKRX, STX17, CETN3, MPHOSPH6, CD40LG, CEBPB, PLAC8, DBNDD2, TMEM205, RBMS1, SYVN1, SGSM3, CDC25A, PAK1, LRP8, STX10, CDC14B, KRT17, PPTC7, SH3YL1, MORN4, PWP2, CAPN15, MB21D2, APLP2, SAT1, MAN2B1, MAP4K5, NLN, CNOT9, TMEM129, ABCA6, AKAP11, CENPN, AK8, SPG11, AQR, POLA1, NR4A2, NFKBIL1, HAT1, REXO2, ST7L, SOD2, ATP6V1H, FAM241B, NOSIP, ABCA9, AGA, IER3, TMEM51, LRRC28, MFF, RHOBTB2, PIAS4, TMBIM4, PGAM1, CHD1, IFT38, HARS1, MRPL22, ATR, PALM, TSPAN2, FTL, ZBTB32, WNK2, CIITA, PRPF19, MAP3K8, TLR10, DNAJC27, UBE2H, RUNX1T1, AUP1, CDCA7L, BRCA1, PTGFRN, P2RY12, MASTL, POLH, FASTKD4, FANCG, NEK6, LHPP, SURF6, UQCR10, H1-0, HOMER3, CCL3, CLSPN, TARS3, MKNK1, ADORA2A, LRP4, ARHGAP25, UBE2J1, PCMTD1, TICRR, CCDC102A, MEAF6, CDA, KAT2B, SETD2, KIF20B, NR1D1, SCARB1, NAF1, ADGRG1, RHOV, SPIB, HSPA4L, FLVCR2, NRN1, COP1, POLR2J, PLB1, CXCL3, CSTF2, PAF1, PACSIN1, WHAMM, NFRKB, ORC6, ALS2, SH2D1A, ZNRF1, KRI1, PPRC1, NPEPL1, STAC2, ARG2, GCHFR, FARSA, ETFDH, HERC1, ADIRF, BCL11A, ZNF266, SLC14A1, BEX3, DLC1, NOS2, ATP6V0B, TMED10, NFKBIA, TBL1XR1, FSCN1, BRD3, ST3GAL1, ZNF740, MICAL2, LRRC32, DHX16, KIAA0319L, MTHFD2, GPR27, FLT3, PAM16, KLF9, FAM43A, ACRBP, EVI5, EPCAM, ZNF628, GCC2, CD68, ATRX, TBC1D2B, APOL3, PRPF40A, CHGA, TNFRSF13B, CFAP126, RAP1GDS1, SLC6A8, GAR1, NEMF, PES1, GFM2, CCL4, CENPA, ENAH, ATP11B, PRDM1, CD200R1L, KDM7A, DAGLB, TNFAIP3, HSPB6, SEPHS1, EVA1C, TNFRSF21, HSF2, NENF, GSTT1, GOLPH3L, MKI67, AGK, CDT1, IRGQ, PRDX6, CUL3, SLC67A1, TIMELESS, ADAM11, TPX2, GALNT7, EIF4E3, GSTM1, IL1R1, CLIC4, SMARCA4, ALG9, WIPI1, SDF4, ARMC8, RGS10, MYO5A, PDP2, ZBTB5, PLCG2, CTSO, PLEKHO2, AVPI1, LRRC8B, HMGXB3, SLC9B2, GM2A, YIPF3, RASSF1, FAT4, KDM3B, GATB, CLUH, SOCS1, ORC1, BLTP1, RBBP5, HACD2, ST6GALNAC6, CYB561A3, PCNT, SLC9A7, TSC22D3, RUNDC1, FABP5, DNAH11, GLB1, KHK, CD70, DNMT1, MVB12B, UTP11, MAVS, KIF22, TRIM56, GPR155, STIL, SCFD2, GALNT6, IFT27, ABI2, PABPN1, KDM3A, FAM149A, MMP28, TIMM10B, GLYCTK, ALOX15, BEND7, VDR, TUBB2A, CHPT1, SH2B1, VPS13C, FBP1, GAREM1, CELF6, TPM4, LRRN3, LIG1, HTATIP2, ARPC2, BACE2, XKR8, CSF2, LCK, ICE1, FAM199X, SLC39A6, FAM204A, TRANK1, SLC12A4, TNFSF13, STK36, ARL4A, PRR5L, CAMK1, KDM2B, PITRM1, PLAGL1, FKBP5, MED20, CCL20, SLC25A46, EPAS1, FAM20A, RAB11FIP4, ANKH, LRP12, EIF3F, SSNA1, CHMP2A, CCDC127, UQCRB, DMKN, VGLL4, CREBZF, ECM2, PPP1R1B, BRD2, ANKRD13A, PRC1, LSM3, PHF20L1, TMEM273, SMDT1, B4GALT2, TFIP11, LSR, FCRL5, MXI1, PTGS2, OLR1, FARS2, DDB2, DDX52, PCK2, GADD45A, CR2, BRPF3, DNMBP, GSS, MICAL1, POLA2, RENBP, IFITM1, SERF2, MRTO4, MGMT, MSRA, NIPAL2, NDC80, APEH, CHAF1A, SMC3, BLOC1S1, ATP6V0A1, GINS4, IQSEC1, QSER1, SYT7, MKLN1, OSBPL2, TMC8, RRAS2, IFI16, PPT1, ARFGAP3, RFX5, OSBP2, MAFF, ASXL2, SH2B3, FNBP4, ZNF793, CGREF1, CASC3, SERPINB2, SFXN5, IL10RA, MIF4GD, FCRL6, KCTD9, LAPTM4B, PNO1, RACGAP1, HMGCS1, ARFGEF2, SMARCD2, IFT25, SLC35H1, SSR2, IL17RD, TRIM52, GPBAR1, SYNRG, SESTD1, SAG, SPAG8, HACD4, SDC4, TFCP2, DHX33, TASOR, MDN1, GRHL1, MORN3, MFN2, ABHD13, PDS5A, SERPINB4, PRDM5, KRTCAP2, ERGIC1, KBTBD4, GALK1, RECQL5, ZNHIT6, CSNK1E, BEND6, HAUS7, HIC1, NME4, CDC40, VPS18, SH2D3C, HPGDS, CIPC, MYO1F, RIPOR2, CD79B, C1QC, KMT2A, ARL14EP, ABCC3, DCAF10, CEP55, MTX1, CHST14, LTO1, P4HB, PCM1, LMF1, TXNDC17, DHRS4, PNRC2, GATA3, OSCAR, MEPCE, KRR1, ITFG1, CHCHD5, KPNB1, IPO4, SMAGP, EPHA2, RAB3D, PEX11G, POLD2, PCGF3, TMEM106A, FAM217B, MPHOSPH8, HK3, ITPR1, NUP107, MCM6, MCM2, H1-10, CDON, TFB1M, SNW1, CD3G, TRPM7, SMC6, KDELR1, ZC3H12A, TRIM10, CDKL4, AIF1, TARM1, MGST3, METTL25, COBLL1, SLC60A1, FOXD2, P2RX4, RBP1, COXFA4, KIF18B, SERPINE1, HVCN1, SUV39H1, PPP2R5A, BLM, EP400, MEFV, CRYZ, FRZB, TMTC2, RNF19B, PLEKHH1, EPB41L2, POU2AF1, LY75, RPP30, BNIP3L, ERCC5, ASRGL1, SCAMP4, SLC9A9, GGA3, BST1, BOD1L1, TRIM5, CAB39L, RNF111, DUSP16, POLE, IGFBP4, GCK, RHOQ, RIMBP2, IL2RA, PKM, RNF44, MT-CYB, PARD3, USP31, THUMPD3, MBOAT1, NEK1, ZNF703, PSMD7, FBXO6, S100A8, EOMES, NEK9, ZNF599, UBTD1, SIPA1L2, BCL2, STX8, MVP, MTHFD2L, ARF5, IL1RN, CRLF3, PTRHD1, ABCA10, SLC39A2, ABHD14A, PSMD6, TRAPPC5, PTPN22, TSPAN1, CECR2, MTPN, RPA1, GLUL, BEX2, OXSR1, ARL3, ITGB5, PSMB1, DCBLD1, CCDC50, IARS2, TCTA, DAAM2, SEPTIN4, BBS2, NSG1, JADE2, RNF114, NEIL3, TWF1, ENTPD8, FCRL4, SHCBP1L, F2RL1, CDCA2, GNL3L, PLCB1, MCM4, ERBB2, PLOD1, STK26, DCAF8, STARD6, PIGH, CRTAP, SYNGR1, MGA, ACSF2, EMILIN1, CELSR2, SLC35D4, RXYLT1, IL2RG, SPTBN1, CPT1C, BUB1, GLRX2, IL13RA1, CMBL, NOCT, ZNRD2, SULT1A1, CSGALNACT1, TADA3, DBF4B, IKBKE, MTRF1, PTCH1, GALT, TMEM69, POLR2F, RIN2, ZNF526, UTP4, RPRD1B, TLE2, SH3BP5L, GPR35, CCRL2, MED26, TICAM2, DPH2, E2F7, MCOLN1, GGH, DDX51, STOML3, SPRYD4, NECAB2, PCMTD2, RPS6KA3, XYLB, BAHCC1, NDUFAF1, TMEM238, CSNK2A1, CTSB, TMEM120A, ZNF567, GLIPR1, TNFRSF13C, GALNS, SERPINE2, DIRAS2, IL6R, MTMR12, MANSC1, DTL, HTR7, LEPROT, TRIM14, USP9X, CD59, FSTL4, LMTK2, NFU1, FCRLA, RHNO1, NIN, NDUFS7, PMVK, HSPD1, NOL7, PYGM, NUP98, NKRF, AP3S1, RNF144B, DPYSL3, AMDHD2, SNTB2, ATP23, EVI2A, LAMP1, GLYR1, SLC26A6, CD209, PPIG, ARFGAP2, BCAT1, MPV17L, MOB3C, PDCD7, KRCC1, TBC1D1, THADA, GIMAP4, CDKN1C, PRNP, UBXN8, PGM1, E2F8, KMT2C, SIAE, WSCD1, INPP5A, STARD5, TGFBR3, MIS18BP1, IL4R, ACVR1, ZNF622, METTL15, PPME1, HSD17B10, BATF3, ZFYVE21, NDUFA13, AGAP2, LDAF1, IVD, PARP1, NAGLU, DUSP14, USP22, SLC7A7, GRB10, DUSP4, DEFB4A, ESPL1, TCF3, GSTO1, STK17A, TBCK, SGCE, ARMCX3, PARP14, HECTD1, AFAP1L1, HAAO, SPATS2, KIF23, DEPDC1B, PRPF6, OXSM, RBFOX1, FOXM1, ANLN, TP73, SLC25A15, LRRC8C, SPX, GEMIN6, KLHL14, RAD50, ROCK1, LPCAT1, VSIR, UBAC2, JRKL, HES1, TCF4, AHI1, MCL1, SINHCAF, USP48, ARHGAP29, AATF, PRMT7, PDE7B, CTPS2, SESN2, VPS45, NCOA3, PSMB6, VEGFC, MRPS17, ERCC6, CXCR5, PLBD1, ABCF1, TMCC1, PDK3, NUGGC, MGAT5, TTK, G0S2, TRIM37, RNF166, MAPKAPK3, DPH6, SPATA20, TXNDC5, IL17RC, UBE4B, CHIC1, SOCS7, IL1R2, AMIGO2, LIPA, TGIF1, WASHC3, PHF3, SPICE1, ATP12A, TMSB4X, GALM, MCOLN2, SLC2A6, SMAP2, TJP3, ANXA11, PLIN2, TSPAN13, TP53RK, FAIM, KMT2B, EPG5, ZNF319, LIMS2, ACSS1, MRTFB, EHD3, CD96, DPM3, PLPP7, EMC3, SCN1B, POLR1F, GTF2I, ZNF106, ANXA5, NOL9, UPF2, PRDM15, ADAP1, GDPGP1, SNAPIN, SIRT5, SMARCD1, CCNE1, B3GNT2, TP53I11, ITPR3, OXCT1, NT5C3A, RB1, KAT14, MMP19, CLEC4D, NEB, RAD54L, MYO1D, BCL10, GIMAP7, CREG1, PPP1CC, CCAR1, DDX17, ADGRG5, LAMTOR2, CHST7, ZC3H18, CMTM4, SGPL1, NAA40, KIFAP3, IL6, TCOF1, IFRD2, IL5RA, ENTPD6, SELL, SIK1, ASPM, RRP9, GTPBP4, CTSC, CDIP1, PLGRKT, PRRC2C, HGH1, HRH4, VCP, IL4I1, GPT2, DTX4, SFMBT1, PAWR, UGT8, NBR1, ANKHD1, ZNF414, RDM1, SLC39A9, GSDMA, SRGN, LGMN, CDR2L, ATXN3, COL7A1, SGK1, FTH1, LAPTM4A, XCR1, PXDC1, PHKG2, GFUS, SLC16A6, JMJD6, ARHGEF3, PLCD1, KNTC1, GATA6, MARVELD1, TNPO2, TBXA2R, STRBP, VAMP8, SPOCK2, ANKRD52, PTPN1, MELK, HEBP1, ANKRD17, GZMK, APP, HSPB8, DAAM1, UBN2, ATP8B2, CNR2, FPGT, COQ2, HIRIP3, AMMECR1, ARRDC4, ZNF496, HDAC1, CNTN3, PRKD2, CLEC17A, UEVLD, PRKAR2B, HTRA1, ARPC5, NOM1, CENPW, AKAP5, NHLRC1, SPG21, PIK3C2B, EMSY, KCNN4, C5AR2, ADCY7, EPB41L3, PRXL2C, PPP2R5E, SH3GLB1, PGD, NUP50, CPD, ADCY3, SMYD5, ACIN1, EPHX3, SNAI3, NPC2, TMC6, ICAM1, SETD5, LY96, PMEPA1, NUBPL, C2CD2, MRPS11, HCFC1R1, METAP1, IER2, B4GALT6, GTPBP3, GNB1L, HHEX, SESN1, PDIA4, CARD9, SYNGR2, METTL18, LXN, RETN, SHROOM2, FRYL, PELI3, PFKL, ORC5, TMEM140, EBF1, PLIN3, PXMP2, CNTLN, GARIN4, C1QA, DDR2, TRPT1, PLBD2, SMPD2, NDUFS2, NUP88, ANTXR2, PHRF1, B4GALT4, MSH3, UBE3C, CYB561D1, TIAM1, CCNF, RCE1, CYP27A1, RTN4IP1, TMX4, PTPN2, CDCA8, EXOC4, GPR174, RFC1, ZNF608, KIF11, PFN2, HUWE1, SYK, CPZ, OTULIN, PCDHGA2, PPP1R12C, TICAM1, VPS53, FRG1, PEPD, FAM20B
Column: Table_1.xlsx-Table_S5-Unnamed_2
Caption: status of 105 and 27 genes at W14 vs. W0 and W14 vs. W1 (**Supplementary Table S8**)  Activation status of upstream regulators identified in comparisons of W1 vs W0 (A), W 14 vs. W0 (B) and W14 vs. W1 (C)  Click here for additional data file

Genes (6): IL1B, PRG3, IL17RB, TNF, TGFB2, NOS2
Column: Table_1.xlsx-Table_S6_cPCR_Validation-Unnamed_0

Genes (63): DLL4, NCOR2, GLI2, DLL1, ITGAL, GATA3, NUMB, JAG1, IL3, GRAP, CST3, CSF1, IL25, ZFP36, UCN, HSPA9, CREB1, DYNLL1, ITGB2, MEF2D, SPPL2A, DEF6, KCNN4, IL10, EGFR, POU2AF1, MAP2K1, B4GALNT1, KITLG, RPS6KA3, PRKCD, EGF, MEF2C, CALCA, NOTCH3, IL4, CREM, EIF2AK2, CD40LG, CD74, GRM5, F2, ICAM1, IL2, PIN1, AHR, AGT, IRS1, CCK, PRKG1, ELK1, CSF2, DUSP4, EPO, BMX, WNT1, IL6, BRD4, IRS2, ADORA2A, GCG, GNRH1, CRH
Column: Table_1.xlsx-Table_S8A_W1_vs_W0-Upstream_Regulator

Genes (357): RNF122, MTOR, IL7, TXN, GAB1, MFNG, CR2, MBTD1, ZFP64, BRD2, LTF, CLEC7A, IL27, NPY1R, LFNG, ESR1, HMOX1, VIP, PTGER4, LRPAP1, STAT5A, LEPR, IL5, IRF4, RPS6KA5, CLIC4, CSF3, PFKFB3, MIF, NBEAL2, CCR5, BCL10, FCER2, IL25, CCL4, AGER, HGF, TNFSF11, TIRAP, IL32, IRAK4, RIPK3, PPM1B, CD74, TAC4, MVP, SNCA, FYN, KLF6, IL36RN, CEBPE, GALP, IL4, SOCS6, TLR7, IKBKE, SERPINA1, PGF, FN1, BRD4, NRTN, NCOA2, SRC, RNF41, BECN1, ITGAX, NEK6, RPS6KA4, PRMT2, GAB2, RASGRP4, DUSP1, TRAF6, TIPE2, CCL3, B3GNT2, MAP3K2, PTPN11, TET2, ABCA1, CD36, LYN, MYD88, IL33, PPARG, SMARCC1, CASP8, MARCO, THBS1, LILRA4, STAT6, NFKBIA, NRP1, TAC1, SOX4, SATB1, CAMP, S100A8, LUM, IL10, PTPN1, CLEC4E, IRAK2, NR1H2, NPY5R, AZI2, CD3E, JUNB, PDPK1, MAPK8, KITLG, EHF, TAL1, RFNG, SOD1, IL13, CEBPB, EIF2AK1, PHLPP1, IL26, IL12B, SIRPA, PAX5, THBD, PTPRJ, TREM2, IL1R1, BGN, SPI1, ZBTB7B, IL1A, NPY2R, PF4, TLR3, SARM1, ANGPTL2, SOD2, HCK, PTX3, NFATC3, MAPK7, TRIM38, ANXA2, PRKCD, TNC, FCER1G, NCR1, TLR6, SLPI, CD38, MAP3K8, MSR1, HLA-C, TLR5, LGR4, MAP3K7, CD244, GAS6, GZMA, WNT3A, XDH, IL1B, NR3C1, ZFP36, CDKN2A, LILRB3, PTGDR, LEP, PLAU, SPP1, FEM1A, LAT2, SMAD5, TCF7, GLI2, CLEC6A, SLC40A1, ID1, TNFRSF18, GPR84, FABP4, CEBPD, TGFB1, IL17A, PELI2, C5, S100A9, CARD11, MALT1, RIPK1, RNASE1, OSCAR, HMGB1, APOA1, RIPK2, IL21, S100A10, TLR8, NFE2L2, EPHB6, GNAI3, MERTK, RORC, CD163, CD300LD, ADORA2A, APP, BCL6, TIA1, TANK, FCER1A, CD40LG, NPM1, NFATC2, IFNG, MARK2, NOS2, PDK4, PPP1CC, NDFIP1, CXCL8, ARF6, HCAR2, MITF, RIGI, PLA2G10, TRIM8, DHCR7, F2, ITGB1, POU2AF1, IL36A, KLRD1, TICAM1, CD40, CD300LF, CXCL1, MAPKAPK2, HIF1A, ZBTB20, RNASE2, CFLAR, SPHK1, TRAIP, KLRB1, IKBKG, CRH, FOSL1, LILRA2, TBK1, TLR4, PLCB3, IL33R, ELN, CASP1, ALB, IL1RN, RAB7B, NRIP1, TREM1, RETN, SELP, TNFAIP3, TRIL, SYK, BID, CREB1, SIRT1, NR1H3, PTGS2, CD180, IL2, TRAFD1, GNAI1, XBP1, FASLG, SAA1, RGS10, IL37, ATP8A2, CTNNB1, CD209, B2M, ADCYAP1, WNT5A, CCL11, CCL5, GATA3, ITGB2, RELA, LRP1, NAMPT, GFI1B, TLR1, IL1R2, CSF2, NOD1, CD160, NFKB1, TNFRSF1B, CARD9, ITGA4, RAP1B, FCGR2A, LILRB4, IL1RAPL1, GRN, ABCG1, STAT3, KLF2, CNR1, TYROBP, PLAT, ADORA2B, CD47, OSM, CD44, ULBP2, NOS1, IL18, IL3, PKM, A2M, TNFRSF4, CYBB, NFATC1, TNFRSF8, STAT1, HNRNPU, CAPN1, CD200, IRAK3, EZR, LY96, NOD2, BCL3, COQ7, TICAM2, PIK3CD, TNF, IL6R, TLR2, ITGAM, PI3, GATA2, STING1, SCARB2, IFIH1, EBF1, CCR2, JAK1, BST2, SLC16A3, GRIN1, SIGIRR, CD14, SELPLG
Column: Table_1.xlsx-Table_S8B_W14_vs_W0-Upstream_Regulator

Genes (191): ADORA3, IL7R, NDFIP1, LNPEP, HIF1A, GH1, IFNAR1, IRF7, HSH2D, ZBTB17, ZFP36, CD79A, CD40LG, SOCS6, TIPE2, BACE1, TNFRSF1B, ICAM5, RPS6KA4, ICOS, NR1H4, TNF, H3C14, GIMAP1-GIMAP5, CTSV, CASP4, PIK3CD, CTSB, PLXND1, CSTB, SOCS3, PHLPP1, HDAC1, CD80, CAT, CREBBP, PTX3, RBL2, HGF, TANK, PTGDR, XDH, KLRC3, PAX6, STAT3, IRAK4, ADCYAP1, SUCNR1, SPI1, NBEAL2, OSCAR, PDK4, POLA2, MYB, IFNG, CASP1, PTPN2, PPARG, DYRK1A, F8, CREB1, IKZF3, CD2, IKZF4, PIAS4, DUSP1, IL2RG, NFATC2, TCF3, APOA1, ITGAV, TREM2, TLX1, SDC4, CTSS, TLR2, FKBP5, NRP1, YAP1, STING1, IRAK3, PPP2CA, BSG, UCP2, GPSM3, FCGR2A, IL6, FOXP3, IL33, PCBP1, CCR5, TICAM1, VEGFD, NLRP12, NQO1, PRKCE, NFE2L2, CHGA, NLRP3, CTCF, SOD2, IL10, MYD88, CSF1, ESR1, GLI1, DAPK1, PTGER4, ID3, PRNP, PTGER2, HMOX1, SCD, DNAJA3, TLR7, EP300, STAT5A, E2F1, APP, ARRB1, PSEN1, MAPK8, MPO, VTN, LCN2, IL18R1, PIM1, PTPN1, MMP10, ID2, MYH9, PIM2, CLIC4, BIRC2, NFKB2, RPS6KA5, LYZ, MAPK12, NOS1, EGR1, MAP4K4, THPO, SNCG, IL1B, CCNE1, TRPV1, PRKAB1, MIF, NQO2, MAP4, AGER, NOS2, IRF1, TLN1, ARG2, HMGCR, DGCR8, TP53, THY1, TRPM2, KHSRP, PRKD1, NLRC4, RIPK2, PRMT1, TAC1, ABCA1, BRCA1, PFN1, NOD2, EIF2AK3, ERG, RORC, NR1I2, BAG1, STAT5B, NPPA, RCAN1, CTSC, SNCA, CIITA, SLC16A3, TCF4, SIGLEC11, MAPK13, HNRNPK, GPR84, TGFB1, CXCL8, TREM1, HOXC8
Column: Table_1.xlsx-Table_S8C_W14_vs_W1-Upstream_Regulator

Paper: PMC6727689
